Paper: PMC4980997
Gene lists read by software from the paper's tables and supplementary files (Rummagene). Names were converted to human gene symbols, whatever the organism studied; row order is not kept.

Column: nihms781893.pdf-0-AKTIP
Genes (16): WNT9B, TCF7L2, STAT3, EPHB1, TWIST2, DCC, PTPRD, EPHB2, TTN, JAK1, FSTL5, MAML3, NRCAM, ROCK1, LATS2, MSH2

Column: nihms781893.pdf-1-Gene
Genes (22): DBF4, AFF3, PRKG1, DDX20, ASXL2, KDM2B, LPP, FGF13, CSTF3, LATS2, PDE4DIP, RPAP1, PAX7, CAMTA1, FXR1, ANTXR1, DENND2C, DMXL2, SUPT3H, SEMA6D, MITF, GRM8

Column: nihms781893.nxml--Gene_symbol
Caption: screen, in addition to five randomly chosen negative control genes (shown in blue in **Table 2**)  In vitro functional validation of candidate invasion driver genesTwenty-one candidate invasion driver genes, which were not previously implicated in CRC (black type), in addition to one positive control (red type) and 5 negative control (blue type) genes, were assayed for their ability to increase cell proliferation by WST-1 dye staining, or migration and invasion through matrigel in Boyden chambers, in hCEC or SW480 cells, following siRNA knockdownproliferationLATS2AFF3ANTXR1ASXL2CAMTA1CSTF3DBF4DDX20DENND2CDMXL2FGF13FXR1GRM8KDM2BLPPMITFPAX7PDE4DIPPRKG1RPAP1SEMA6DSUPT3HCCDC113KLHL10POMZP3RNPC3SMTNL2
Genes (17): PTPRD, MAML3, MSH2, TTN, TWIST2, NRCAM, WNT9B, FSTL5, EPHB2, ROCK1, AKTIP, LATS2, DCC, STAT3, TCF7L2, JAK1, EPHB1

Column: nihms781893.nxml--Gene
Genes (27): SMTNL2, AFF3, ASXL2, FXR1, RPAP1, DMXL2, CFAP263, MITF, PDE4DIP, KLHL10, SUPT3H, POMZP3, CAMTA1, PRKG1, DENND2C, KDM2B, GRM8, RNPC3, LPP, LATS2, DBF4, FGF13, DDX20, ANTXR1, PAX7, CSTF3, SEMA6D
